Gene lists read by software from the paper's tables and supplementary files (Rummagene). Names were converted to human gene symbols, whatever the organism studied; row order is not kept.

Genes (1824): A2M, AAMDC, AAMP, AAR2, AARS1, AARSD1, AASDHPPT, ABHD14A, ACAA2, ACAT2, ACBD3, ACE, ACLY, ACO1, ACO2, ACOT13, ACOT7, ACP1, ACP6, ACTA2, ACTG1, ACTL6A, ACTN1, ACTN2, ACTN3, ACTN4, ACTR1A, ACTR1B, ACTR2, ACTR3, ACY1, ACYP1, ADAM10, ADAM15, ADAM17, ADAM9, ADAMTS1, ADAMTS2, ADAMTS5, ADAMTS8, ADD1, ADGRG6, ADGRL2, ADGRL3, ADH5, ADI1, ADISSP, ADK, ADPRS, ADSL, ADSS2, AFDN, AGA, AGL, AGRN, AHCY, AHNAK, AHSA1, AIF1L, AIFM1, AIMP1, AK1, AK2, AK3, AKAP12, AKR1A1, AKR1B1, ALCAM, ALDH18A1, ALDH9A1, ALDOA, ALDOB, ALDOC, ALYREF, AMDHD2, AMPD2, ANKFY1, ANP32A, ANP32B, ANP32E, ANTXR1, ANXA5, AOC3, AP1B1, AP1G1, AP1M1, AP1S1, AP1S2, AP2A1, AP2A2, AP2B1, AP2S1, APEH, APEX1, APIP, APLP1, APLP2, APOA1, APOA4, APOB, APOC3, APOE, APP, APRT, ARCN1, ARF1, ARF3, ARF6, ARHGDIA, ARIH1, ARL2BP, ARL3, ARPC2, ARPC3, ARPC4, ARPC5, ARPC5L, ARPIN, ARPP19, ARRDC1, ARSA, ASAH1, ASF1A, ASNS, ATF6, ATIC, ATP1A1, ATP5F1B, ATP5F1D, ATP6AP1, ATP6AP2, ATP6V1A, ATP6V1C1, ATP6V1D, ATP6V1E1, ATP6V1F, ATP6V1G1, ATRN, ATXN10, B2M, B3GAT3, B3GNT5, B4GALT1, B4GALT4, B4GAT1, BABAM2, BACC1, BAG3, BAG6, BANF1, BASP1, BAX, BCAS2, BCAT1, BCCIP, BDH2, BID, BLMH, BLOC1S2, BLVRA, BLVRB, BMP1, BMP2, BMP3, BMP6, BMP8B, BOLA2, BPNT1, BPNT2, BROX, BSG, BTD, BTF3, BTF3L4, BTN2A1, BUB3, BUD31, BZW1, BZW2, C12orf57, C1QBP, C1QL1, C1R, C1orf56, C2orf76, C3, C4A, C5, C6, C6orf120, C9, CA11, CA13, CA2, CAB39, CACHD1, CACYBP, CAD, CADM1, CADM4, CALD1, CALM2, CALR, CALU, CAMK1, CAND1, CANT1, CANX, CAP1, CAPN2, CAPNS1, CAPRIN1, CAPZA1, CAPZA2, CAPZB, CARS1, CASP3, CAST, CBFB, CBR1, CBX1, CBX3, CBX5, CCDC124, CCDC126, CCDC43, CCN1, CCS, CCSER1, CCT2, CCT3, CCT4, CCT5, CCT6A, CCT7, CCT8, CD109, CD276, CD2AP, CD2BP2, CD58, CD81, CD9, CD93, CDC37, CDC42, CDC5L, CDH1, CDH11, CDH2, CDH20, CDH4, CDH7, CDHR1, CDK1, CDK3, CDK5RAP3, CDKN2A, CDV3, CELSR1, CELSR2, CETN2, CFAP20, CFL1, CFL2, CGREF1, CHCHD2, CHID1, CHLSN, CHMP1A, CHMP1B, CHMP2A, CHMP4B, CHMP5, CHPF, CHRAC1, CHRD, CHST11, CHST12, CHST14, CHST3, CHSY1, CHSY3, CIAO2B, CILP2, CIRBP, CKAP5, CKB, CKMT1A, CLASP1, CLEC3B, CLIC1, CLIC4, CLIP1, CLN5, CLNS1A, CLSTN1, CLSTN2, CLSTN3, CLTA, CLTB, CLTC, CLU, CLUH, CMBL, CMPK1, CNDP2, CNN3, CNOT1, CNOT7, CNOT9, CNPY2, CNTN1, CNTN4, COA6, COCH, COL12A1, COL14A1, COL18A1, COL2A1, COL4A2, COL5A1, COL6A1, COL6A2, COL7A1, COMMD1, COPA, COPB1, COPB2, COPE, COPG1, COPG2, COPS2, COPS3, COPS4, COPS5, COPS7A, COPS7B, COPS8, COPZ1, CORO1C, CORO7, COTL1, COX5A, COX5B, CP, CPD, CPE, CPNE3, CPNE8, CPPED1, CPSF1, CPSF6, CPVL, CR2, CREG1, CRK, CRKL, CRTAC1, CRTAP, CRYZ, CS, CSDE1, CSE1L, CSF1, CSK, CSRP1, CST3, CSTB, CSTF2, CTH, CTNNA1, CTNNA3, CTNNB1, CTPS1, CTSA, CTSB, CTSH, CTSL, CTSV, CTSZ, CUL1, CUL2, CUL3, CUL4A, CUL4B, CUTA, CXCL16, CYCS, CYFIP1, CYRIA, CYRIB, CZIB, DAG1, DARS1, DBN1, DCK, DCPH1, DCPS, DCTN1, DCTN2, DCTN3, DCTN6, DCUN1D1, DCXR, DDAH1, DDAH2, DDB1, DDB2, DDI2, DDRGK1, DDT, DDX1, DDX17, DDX21, DDX39A, DDX39B, DDX46, DDX6, DEK, DENR, DERA, DES, DHFR, DHPS, DHX15, DHX9, DIABLO, DIAPH1, DIP2B, DIS3, DKC1, DKK3, DNAAF10, DNAJA1, DNAJA2, DNAJB11, DNAJC8, DNAJC9, DNASE1L2, DNASE2, DNM1L, DNM2, DNMT1, DNPEP, DNPH1, DPP3, DPP9, DPYSL2, DPYSL3, DR1, DRAP1, DRG1, DRG2, DSC2, DSG2, DSTN, DTD1, DUSP3, DUT, DXO, DYNC1H1, DYNC1I2, DYNLRB1, DYNLRB2, ECHS1, ECI1, ECM1, ECPAS, ECSIT, EDARADD, EDIL3, EEA1, EEF1A1, EEF1B2, EEF1D, EEF1E1, EEF1G, EEF2, EFCAB14, EFEMP1, EFHD2, EFL1, EFNA3, EFNA5, EFNB1, EFNB2, EFTUD2, EGFLAM, EIF1, EIF1AX, EIF2A, EIF2B1, EIF2B5, EIF2S1, EIF2S2, EIF2S3B, EIF3A, EIF3B, EIF3C, EIF3D, EIF3E, EIF3F, EIF3G, EIF3H, EIF3I, EIF3J, EIF3K, EIF3L, EIF3M, EIF4A1, EIF4A2, EIF4A3, EIF4B, EIF4EBP1, EIF4G1, EIF4G3, EIF4H, EIF5, EIF5A, EIF5A2, EIF5B, EIF6, ELAC2, ELAVL1, ELOB, ELOC, ELP1, EMD, EMG1, EMILIN2, EML4, ENAH, ENO1, ENO2, ENO3, ENOPH1, ENOSF1, ENPP2, ENSA, ENY2, EPB41L2, EPB41L3, EPCAM, EPHA10, EPHA2, EPHA4, EPHA5, EPHA7, EPHB2, EPHB4, EPPK1, EPRS1, ERAP1, ERBB4, ERP29, ERP44, ESD, ESYT1, ETF1, ETFA, ETFB, EXOSC2, EXOSC5, EXOSC6, EXT1, EXT2, EXTL2, EZR, F10, F5, FABP5, FADD, FAF1, FAH, FAHD1, FAM107B, FAM169A, FAM20B, FAM20C, FAM228B, FAM3C, FAM50A, FAS, FASN, FAT1, FAT3, FAT4, FBLN1, FBLN5, FBN1, FBN2, FBXO22, FDPS, FEN1, FERMT2, FGFBP3, FGFR1, FH, FHL1, FKBP1A, FKBP2, FKBP3, FKBP4, FKBP5, FLACC1, FLNA, FLNB, FLRT2, FLT1, FN1, FNDC1, FNTA, FRAS1, FREM2, FSCN1, FSTL1, FTH1, FTL, FTO, FUBP1, FUCA1, FUCA2, FURIN, FUS, G3BP1, GAA, GABARAPL2, GALM, GALNT1, GALNT16, GALNT2, GALNT7, GAMT, GANAB, GAPDH, GAPVD1, GART, GAS6, GATD1, GBA1, GC, GCLC, GCNT1, GCSH, GDF15, GDI1, GDI2, GEMIN5, GFPT1, GGA1, GGCT, GGH, GID8, GINS1, GINS2, GINS4, GIPC1, GJC1, GLA, GLB1, GLCE, GLIPR2, GLO1, GLOD4, GLRX, GLRX3, GLRX5, GM2A, GMDS, GMFB, GMPR2, GMPS, GNAI2, GNAI3, GNAS, GNG12, GNPDA1, GNPTG, GNS, GOLIM4, GOLM1, GON7, GOT1, GOT2, GPC1, GPC3, GPC4, GPC6, GPHN, GPI, GPLD1, GPX3, GRB2, GRN, GRPEL1, GSKIP, GSN, GSPT1, GSR, GSS, GSTM2, GSTM3, GSTO1, GSTP1, GSTZ1, GTF2A1, H1-1, H1-10, H1-2, H2AC12, H2AC18, H2AX, H2AZ2, H2BC3, H2BC9, H3C15, H4C1, HACD3, HAGH, HARS1, HAT1, HBA1, HBB, HBS1L, HCFC1, HDAC2, HDDC2, HDGF, HDGFL2, HDHD2, HDLBP, HEBP2, HEXA, HEXB, HGFAC, HIBADH, HIBCH, HIF1AN, HINT1, HINT2, HK1, HK3, HKDC1, HMBS, HMCN1, HMGA1, HMGA2, HMGB1, HMGB2, HMGB3, HMGCS1, HMGN1, HMGN5, HNRNPA1, HNRNPA1L2, HNRNPA2B1, HNRNPA3, HNRNPAB, HNRNPC, HNRNPCL2, HNRNPD, HNRNPF, HNRNPH3, HNRNPK, HNRNPR, HNRNPU, HP, HPRT1, HS3ST3B1, HS3ST6, HS6ST2, HSD17B10, HSP90AA1, HSP90AB1, HSP90B1, HSPA13, HSPA1B, HSPA1L, HSPA2, HSPA4, HSPA4L, HSPA5, HSPA8, HSPA9, HSPBP1, HSPD1, HSPE1, HSPG2, HSPH1, HTRA1, HUWE1, HYOU1, HYPK, IARS1, IARS2, ICAM5, IDE, IDH1, IDH2, IDI1, IFT25, IFT27, IGF2R, IGFBP5, IGFBP7, IGFBPL1, IGLL5, IGSF6, IGSF8, IL1RAP, ILF2, ILF3, IMPA1, INA, INPP1, IPO11, IPO4, IPO5, IPO7, IPO8, IPO9, IQGAP1, IRGQ, ISOC1, IST1, ISYNA1, ITGAV, ITGB1, ITIH1, ITIH2, ITIH3, ITIH4, ITM2B, ITPA, JAM3, JPT1, JPT2, KARS1, KCTD12, KCTD5, KHSRP, KIAA0319L, KIF5A, KIF5B, KIFBP, KNG1, KPNA2, KPNA3, KPNB1, KTN1, KYAT3, LACTB2, LAMA1, LAMA3, LAMA4, LAMA5, LAMB1, LAMB2, LAMB4, LAMC1, LAMP1, LAMP2, LANCL1, LAP3, LARS1, LASP1, LCMT1, LCOR, LCP1, LDHA, LDHB, LGALS1, LGALS3BP, LGALSL, LGMN, LMAN1, LMAN2, LMNA, LMNB1, LMNB2, LOXL2, LRG1, LRP1, LRP11, LRP2, LRRC47, LRRC59, LRRFIP1, LSM1, LSM12, LSM2, LSM3, LSM4, LSM6, LSM8, LSR, LTA4H, LTBP1, LTBP3, LTBP4, LTF, LTV1, LUC7L2, LUM, LYAR, LYZ, LZIC, MACROH2A1, MACROH2A2, MAGED2, MAGOH, MAMSTR, MAN1A1, MAN1B1, MAN2A1, MAN2A2, MAN2B1, MAN2B2, MANBA, MANEA, MANEAL, MANF, MANSC1, MAP1B, MAP2K1, MAP2K5, MAP4, MAPDA, MAPK1, MAPK12, MAPK14, MAPK8IP3, MAPRE1, MAPRE3, MARCKS, MARCKSL1, MAT2A, MAT2B, MATN2, MATR3, MBTPS1, MCAM, MCFD2, MCM2, MCM3, MCM4, MCM5, MCM6, MCM7, MCMBP, MCTS1, MDC1, MDH1, MDH2, ME1, MEA1, MEGF8, MERTK, MESD, MET, METAP2, METRN, METRNL, MFGE8, MGAM, MGAT1, MGAT5, MIA3, MICB, MIF, MINDY3, MINK1, MINPP1, MITD1, MKI67, MLEC, MMP2, MOB1B, MOB4, MOCS2, MOV10, MOXD1, MPI, MPST, MRC2, MRI1, MRPL12, MRTO4, MSH2, MSN, MTAP, MTHFD1, MTPN, MTREX, MUC16, MVB12B, MVD, MYBBP1A, MYCBP, MYCBP2, MYDGF, MYG1, MYH10, MYH9, MYL12A, MYL6, NAA15, NAA20, NAA25, NAA50, NACA, NAGK, NAGLU, NAMPT, NANP, NANS, NAP1L1, NAP1L4, NAPA, NARS1, NASP, NAXE, NCAM1, NCAPD2, NCAPG, NCBP1, NCKAP1, NCOA4, NCR3LG1, NCS1, NCSTN, NDST1, NDUFV2, NECAP1, NECAP2, NECTIN2, NEDD4L, NEDD8, NELL2, NENF, NEO1, NEU1, NFU1, NHERF1, NHLRC2, NHP2, NICOL1, NID1, NID2, NIF3L1, NIP7, NIPSNAP3A, NIT1, NIT2, NLN, NME1, NME2, NMT1, NOMO1, NOMO3, NONO, NOTCH2, NPC2, NPEPPS, NPLOC4, NPM1, NPTX1, NPTXR, NQO2, NR2C2AP, NRAS, NRCAM, NRDC, NRN1, NRP1, NRP2, NRXN3, NSFL1C, NSUN2, NT5C, NT5DC1, NUBP2, NUCB1, NUCB2, NUCKS1, NUCLEOLIN, NUDC, NUDCD2, NUDT1, NUDT16, NUDT16L1, NUDT21, NUDT3, NUDT5, NUMA1, NUP43, NUTF2, NXN, NXPE3, OAF, OAT, OCLN, OLA1, OLFM1, OLFM2, OS9, OTUB1, OTULIN, P3H1, P4HB, PA2G4, PAAF1, PABPC1, PABPC4, PAFAH1B1, PAFAH1B2, PAFAH1B3, PAICS, PAIP2, PAM, PAPLN, PAPOLA, PARK7, PARP1, PAWR, PAXX, PBK, PCBD1, PCBP1, PCBP2, PCDH17, PCDH7, PCDH9, PCDHB2, PCDHGA11, PCDHGB5, PCDHGC3, PCMT1, PCNA, PCNP, PCOLCE, PCOLCE2, PCSK1, PCSK1N, PCSK2, PCSK5, PCSK6, PDAP1, PDCD10, PDCD5, PDCD6IP, PDCL3, PDE6D, PDGFA, PDGFC, PDGFD, PDGFRL, PDIA3, PDIA4, PDIA6, PDLIM1, PDS5A, PDXK, PDXP, PEA15, PEBP1, PEF1, PELO, PEPD, PFAS, PFDN2, PFDN4, PFDN5, PFDN6, PFKP, PFN1, PFN2, PGAM1, PGD, PGK1, PGK2, PGLS, PGM1, PGM2, PGM3, PGRMC1, PHGDH, PHPT1, PIN1, PIN4, PIP, PIR, PITHD1, PITPNA, PKM, PLAT, PLBD2, PLCG1, PLD3, PLOD1, PLOD2, PLOD3, PLPBP, PLS1, PLS3, PLTP, PLXDC2, PLXNB2, PMF1, PNO1, PNP, PODXL2, POLR1C, POLR2D, POLR2E, POLR2G, POLR2H, POMGNT1, PON2, POP1, PPA1, PPIA, PPIB, PPIC, PPIE, PPIF, PPIH, PPIL1, PPIL3, PPIL4, PPM1B, PPM1G, PPM1L, PPP1CA, PPP1CC, PPP1R14B, PPP1R2, PPP1R7, PPP2CA, PPP2R1A, PPP2R1B, PPP2R2A, PPP2R5D, PPP3R1, PPP4R3A, PPT1, PRCP, PRDX1, PRDX2, PRDX3, PRDX4, PRDX5, PRDX6, PREP, PREX1, PRG4, PRKACA, PRKACB, PRKAR1A, PRKCI, PRKCSH, PRKDC, PRMT1, PRMT5, PROCR, PROS1, PRP4K, PRPF19, PRPF8, PRPH, PRPS2, PRPSAP2, PRSS2, PRSS3, PSAP, PSAT1, PSMA1, PSMA2, PSMA3, PSMA4, PSMA5, PSMA6, PSMA7, PSMA8, PSMB1, PSMB2, PSMB3, PSMB4, PSMB5, PSMB6, PSMB7, PSMC1, PSMC2, PSMC3, PSMC4, PSMC5, PSMC6, PSMD1, PSMD10, PSMD11, PSMD12, PSMD13, PSMD14, PSMD2, PSMD3, PSMD4, PSMD6, PSMD7, PSMD8, PSME1, PSME2, PSME3, PSME3IP1, PSMG2, PSMG3, PSMG4, PSPC1, PSPH, PTBP1, PTGFRN, PTK7, PTMA, PTMS, PTPA, PTPMT1, PTPN11, PTPRD, PTPRF, PTPRG, PTPRJ, PTPRK, PTPRS, PTPRU, PTRHD1, PUF60, PURA, PURB, PUS7, PVR, PXDN, PYGB, PYGL, PYM1, QDPR, QNG1, QPCT, QSOX1, QSOX2, QTRT1, RAB10, RAB11B, RAB14, RAB1A, RAB23, RAB2A, RAB5C, RAB6A, RAB7A, RACK1, RAD23A, RAD23B, RAD50, RAE1, RALA, RALB, RAN, RANBP1, RANBP3, RANGAP1, RAP1A, RAP2B, RARS1, RBBP4, RBBP7, RBM12, RBM8A, RBMX, RCC1, RCC2, RCN1, RCN2, RDX, REXO2, RIDA, RNASET2, RNH1, RNMT, RNPEP, RO60, ROBO1, ROCK1, RPA1, RPA2, RPA3, RPIA, RPL10, RPL10A, RPL11, RPL12, RPL13, RPL14, RPL15, RPL18, RPL19, RPL22, RPL23, RPL23A, RPL26L1, RPL27, RPL27A, RPL29, RPL3, RPL30, RPL31, RPL34, RPL35, RPL35A, RPL38, RPL4, RPL5, RPL6, RPL7, RPL7A, RPL8, RPL9, RPLP0, RPLP1, RPLP2, RPN1, RPN2, RPP30, RPS10, RPS11, RPS13, RPS14, RPS15, RPS15A, RPS16, RPS17, RPS18, RPS19, RPS2, RPS20, RPS21, RPS23, RPS24, RPS25, RPS26, RPS27, RPS28, RPS29, RPS3, RPS3A, RPS4X, RPS4Y1, RPS6, RPS7, RPS8, RPS9, RPSA, RRM1, RRM2, RSF1, RSL24D1, RSU1, RTCA, RTN4R, RTRAF, RUVBL1, RUVBL2, RWDD1, S100A11, SAE1, SAFB, SAFB2, SARNP, SBDS, SCFD1, SCG3, SCLY, SCP2, SCPEP1, SCRN1, SCRN3, SDC1, SDC2, SDC4, SDCBP, SDF2L1, SDF4, SDK1, SEC22B, SEC23A, SEC23B, SEC24C, SEL1L, SELENOF, SELENOP, SEMA3C, SEMA3D, SEMA3G, SEMA4B, SEMA4C, SEMA6A, SEMA6D, SEMA7A, SEPHS1, SERBP1, SERPINA7, SERPINB1, SERPINB6, SERPINB8, SERPINB9, SERPINC1, SERPINE2, SERPINF1, SERPING1, SERPINH1, SERPINI1, SET, SEZ6L2, SF1, SF3A1, SF3A2, SF3B1, SF3B2, SF3B3, SF3B4, SF3B6, SFPQ, SGSH, SH3BGRL, SH3BGRL3, SHMT1, SHMT2, SHPK, SIAE, SIN3A, SKIC2, SKIC3, SKP1, SLC16A1, SLC1A5, SLC38A10, SLC3A2, SLC44A2, SLIT2, SMARCC2, SMC2, SMC3, SMC4, SMNDC1, SMOC1, SMS, SNAP23, SNAP29, SNAPIN, SND1, SNF8, SNRNP200, SNRPA, SNRPA1, SNRPB, SNRPD1, SNRPD2, SNRPD3, SNRPE, SNRPF, SNX1, SNX12, SNX3, SNX9, SOD1, SOD2, SORD, SORT1, SPAG7, SPAG9, SPARC, SPEN, SPIN1, SPR, SPTAN1, SPTBN1, SPTBN2, SRA1, SRI, SRM, SRP14, SRPK1, SRPX, SRRM1, SRRT, SRSF1, SRSF10, SRSF2, SRSF3, SRSF5, SRSF6, SRSF7, SRSF8, SRSF9, SSB, SSBP1, SSH2, SSRP1, ST13, STAG2, STAT3, STEEP1, STIP1, STK3, STMN1, STMN2, STRAP, STX12, STX7, SUB1, SUGT1, SULT1A2, SUMO3, SUPT16H, SUPT5H, SVEP1, SWAP70, SYMPK, SYNCRIP, SZRD1, TAGLN2, TAGLN3, TALDO1, TARS1, TARS3, TATDN3, TBCA, TBCB, TBCD, TBR1, TCEA1, TCOF1, TCP1, TES, TF, TFG, TFPI, TFRC, TGFB1, TGFB2, TGFBR3, TGOLN2, THBS1, THBS2, THOP1, THUMPD1, TIGAR, TIMM13, TIMM8A, TIMP1, TIMP2, TK1, TKT, TLE3, TLN1, TLN2, TMED4, TMEM132A, TMEM132E, TMOD3, TMPO, TNC, TNFRSF10B, TNFRSF21, TNPO1, TNPO3, TOR1B, TPD52, TPD52L2, TPI1, TPM1, TPM2, TPM3, TPM4, TPMT, TPP1, TPP2, TPR, TPST1, TPT1, TRA2A, TRA2B, TRAPPC3, TRIM25, TRIM28, TRIP10, TRMT112, TSG101, TSLIG1, TSN, TSNAX, TSPAN6, TST, TTC13, TTLL12, TUBA1B, TUBA1C, TUBB, TUBB2B, TUBB3, TUBB4B, TWF1, TWF2, TWSG1, TXLNA, TXN, TXN2, TXNDC12, TXNDC16, TXNDC17, TXNDC5, TXNL1, TXNRD1, TYMS, U2AF2, UBA1, UBA2, UBA3, UBA52, UBE2A, UBE2C, UBE2D2, UBE2G1, UBE2G2, UBE2I, UBE2K, UBE2L3, UBE2M, UBE2N, UBE2NL, UBE2O, UBE2S, UBE2V1, UBE2V2, UBE3A, UBFD1, UBL4A, UBLCP1, UBQLN4, UBR4, UBXN1, UCHL1, UCHL3, UCK2, UFC1, UFD1, UFL1, UFM1, UGGT1, UGP2, ULBP2, ULBP3, UNC45A, UROD, USO1, USP11, USP14, USP5, USP7, USP9X, UTRN, UXS1, VAMP2, VAMP7, VAPA, VAPB, VARS1, VASN, VAT1, VAV2, VBP1, VCAN, VCL, VCP, VIM, VPS26A, VPS26B, VPS28, VPS29, VPS35, VPS37B, VPS37C, VTA1, VTN, VWA1, WARS1, WASHC2C, WDR1, WDR4, WDR44, WDR5, WDR77, WIF1, XPNPEP1, XPO1, XPO5, XPO7, XPOT, XRCC5, XRCC6, XXYLT1, XYLT1, XYLT2, YBX1, YBX3, YPEL5, YWHAB, YWHAE, YWHAG, YWHAH, YWHAQ, YWHAZ, ZEB1, ZNF207, ZYX
Column: 41467_2022_33025_MOESM6_ESM.xlsx-Sheet1-Gene_Symbol_2
Caption: using Prism (GraphPad). Statistical analysis was performed with the two-tailed unpaired t-test (Figs. 2j–k; **3**)  Supplementary Data 3

Genes (1837): A2M, AAGAB, AAMDC, AAR2, AARS1, AARSD1, AASDHPPT, ABCA10, ABCE1, ABCF1, ACAA1, ACAA2, ACAT1, ACAT2, ACBD3, ACLY, ACO1, ACO2, ACOT13, ACOT2, ACOT7, ACP1, ACP6, ACTA2, ACTB, ACTG1, ACTL6A, ACTN1, ACTN2, ACTN3, ACTN4, ACTR10, ACTR1A, ACTR1B, ACTR2, ACTR3, ACY1, ACYP1, ADA, ADAM10, ADAM15, ADAM17, ADAM9, ADAMTS1, ADAMTS2, ADAMTS5, ADAMTS8, ADGRL2, ADGRL3, ADH5, ADI1, ADISSP, ADK, ADPRS, ADRM1, ADSL, ADSS2, AGA, AGL, AGRN, AHCY, AHSA1, AIF1L, AIFM1, AIMP1, AK1, AK2, AK6, AKAP12, AKR1A1, AKR1B1, ALCAM, ALDOA, ALDOB, ALDOC, ALKBH5, ALYREF, ANKFY1, ANP32A, ANTXR1, ANXA2, ANXA7, AOC3, AP1B1, AP1G1, AP1M1, AP1S1, AP1S2, AP2A2, AP2B1, AP2S1, APEH, APEX1, APIP, APLP2, APMAP, APOA4, APOB, APOC3, APOD, APOE, APP, APRT, ARCN1, ARF1, ARF3, ARF4, ARHGDIA, ARIH1, ARL2, ARL2BP, ARL3, ARMC6, ARPC1A, ARPC1B, ARPC3, ARPC4, ARPC5, ARPC5L, ARPP19, ARRDC1, ARSA, ARSB, ARSK, AS3MT, ASAH1, ASF1A, ASF1B, ASNS, ASRGL1, ASS1, ATF6, ATG3, ATG4B, ATIC, ATP5F1B, ATP5F1D, ATP5IF1, ATP6AP1, ATP6AP2, ATP6V1A, ATP6V1C1, ATP6V1C2, ATP6V1F, ATRN, ATXN10, B2M, B3GAT3, B3GNT5, B4GALT1, B4GALT3, B4GALT4, B4GALT5, B4GALT6, B4GALT7, B4GAT1, BABAM2, BAG2, BAG5, BAG6, BANF1, BASP1, BAX, BCAT1, BCAT2, BCCIP, BDH2, BID, BKGD, BLMH, BLVRA, BLVRB, BMP1, BMP2, BMP3, BMP6, BMP8B, BOLA2, BORCS5, BPNT1, BPNT2, BROX, BSG, BTD, BTF3, BTF3L4, BTN2A1, BUB3, BYSL, BZW1, BZW2, C11orf68, C12orf57, C17orf75, C19orf25, C1GALT1C1, C1QBP, C1QL4, C1R, C1orf56, C2, C2orf76, C3, C4A, C5, C6, C9, CA11, CA12, CA13, CA2, CAB39, CACHD1, CACYBP, CAD, CADM1, CADM4, CALD1, CALM2, CALU, CAMK1, CAND1, CANT1, CANX, CAPG, CAPN2, CAPNS1, CAPRIN1, CAPZA1, CAPZA2, CAPZB, CARNMT1, CARS1, CAST, CBFB, CBR1, CBX1, CBX3, CBX5, CCAR2, CCDC124, CCDC126, CCDC134, CCDC43, CCDC50, CCN1, CCT3, CCT5, CCT6A, CCT6B, CCT8, CD109, CD276, CD2AP, CD44, CD58, CD63, CD81, CD9, CDC123, CDC37, CDC42, CDC5L, CDH1, CDH11, CDH2, CDH20, CDH3, CDH4, CDH7, CDHR1, CDK6, CDK7, CDKN2A, CDON, CDSN, CDV3, CELSR2, CEP290, CETN2, CFAP20, CFAP36, CFDP1, CFL1, CFL2, CGREF1, CHAC2, CHCHD2, CHD3, CHID1, CHLSN, CHMP5, CHN1, CHORDC1, CHPF, CHRAC1, CHST10, CHST11, CHST12, CHST14, CHST3, CHSY1, CIAPIN1, CKAP5, CKB, CKMT1A, CLEC11A, CLEC3B, CLIC1, CLIC4, CLN5, CLNS1A, CLSTN1, CLSTN2, CLSTN3, CLTA, CLTB, CLTC, CLU, CMAS, CMBL, CMPK1, CNDP2, CNN3, CNOT9, CNPY2, COA6, COCH, COL12A1, COL14A1, COL18A1, COL19A1, COL2A1, COL4A2, COL5A1, COL6A1, COL6A2, COLGALT1, COMMD1, COMMD3, COMMD4, COMMD9, COMP, COPA, COPB1, COPB2, COPG1, COPG2, COPS2, COPS3, COPS4, COPS5, COPS7A, COPS8, COPZ1, CORO1B, CORO1C, COTL1, COX5A, CP, CPA4, CPE, CPNE1, CPNE3, CPNE8, CPOX, CPQ, CPVL, CREG1, CRK, CRKL, CRTAC1, CRTAP, CRYZ, CRYZL1, CS, CSDE1, CSE1L, CSF1, CSK, CSRP1, CSRP2, CST3, CSTB, CSTF1, CSTF2, CSTF3, CTBP2, CTPS1, CTSA, CTSB, CTSC, CTSH, CTSL, CTSO, CTSV, CTSZ, CTTN, CUL1, CUL2, CUL3, CUL4B, CUL7, CUTA, CUTC, CWF19L1, CXCL16, CYCS, CZIB, DAG1, DBN1, DBNL, DCAF7, DCK, DCPH1, DCPS, DCTN1, DCTN2, DCTN3, DCTPP1, DCUN1D1, DCUN1D5, DCXR, DDAH1, DDAH2, DDB1, DDB2, DDI2, DDTL, DDX1, DDX17, DDX21, DDX23, DDX39A, DDX39B, DDX3X, DDX5, DEK, DENR, DES, DFFA, DHFR, DHPS, DHRS11, DHX15, DHX16, DHX9, DIABLO, DIPK2A, DNAJA1, DNAJA2, DNAJB1, DNAJB11, DNAJC8, DNAJC9, DNASE1L2, DNASE2, DNM1L, DNPH1, DPF2, DPH5, DPP3, DPP9, DPY30, DPYSL2, DPYSL3, DPYSL5, DRAP1, DRG1, DRG2, DSC2, DSG2, DSTN, DTD1, DTYMK, DUSP3, DUT, DXO, DYNC1H1, DYNC1I2, DYNLRB1, DYNLRB2, ECHS1, ECI1, ECM1, ECPAS, EDARADD, EDF1, EDIL3, EEA1, EEF1A1, EEF1A2, EEF1B2, EEF1D, EEF1E1, EEF1G, EEF2, EFCAB14, EFEMP1, EFNA1, EFNA3, EFNA5, EFNB2, EFTUD2, EGLN1, EIF1, EIF1AD, EIF1AX, EIF2AK2, EIF2B2, EIF2S1, EIF2S2, EIF3A, EIF3B, EIF3C, EIF3D, EIF3E, EIF3F, EIF3G, EIF3H, EIF3I, EIF3K, EIF3L, EIF3M, EIF4A1, EIF4A2, EIF4A3, EIF4B, EIF4E, EIF4EBP1, EIF4G1, EIF4H, EIF5A, EIF5A2, EIF5B, EIF6, ELAC2, ELOB, ELOC, EMG1, ENO1, ENO2, ENO3, ENOSF1, ENPP2, ENSA, EPB41L2, EPB41L3, EPCAM, EPDR1, EPHA10, EPHA4, EPHA5, EPHA7, EPPK1, EPRS1, ERAP1, ERI3, ERO1A, ERP29, ERP44, ESYT1, ETF1, ETFB, EXOSC1, EXOSC5, EXOSC6, EXOSC9, EXT1, EXT2, EXTL2, EZR, F10, F13A1, F5, FABP5, FADD, FAF1, FAH, FAHD1, FAM107B, FAM171A2, FAM20B, FAM20C, FAM3C, FAM50A, FARSB, FAS, FASN, FAT1, FAT3, FAT4, FAU, FBLN1, FBLN5, FBN1, FBN2, FBXO22, FDFT1, FDPS, FEN1, FERMT2, FGFBP3, FGFR1, FH, FHL1, FJX1, FKBP1A, FKBP2, FKBP3, FKBP4, FKBP5, FLII, FLNA, FLNB, FLOT1, FN1, FNTA, FRAS1, FREM2, FSCN1, FSTL1, FTH1, FTL, FTSJ3, FUCA1, FUCA2, FURIN, FUT9, G3BP1, G3BP2, GAA, GABARAPL2, GALC, GALK1, GALM, GALNT1, GALNT2, GALNT7, GANAB, GAPDH, GART, GAS6, GATD1, GATD3, GBA1, GBE1, GCFC2, GCLC, GCN1, GCSH, GDF11, GDF15, GDF6, GDI1, GDI2, GET3, GFPT1, GFUS, GGCT, GGH, GID8, GINM1, GINS1, GINS3, GINS4, GIPC1, GLA, GLB1, GLCE, GLG1, GLO1, GLRX3, GLT8D1, GM2A, GMDS, GMFB, GMPPA, GMPPB, GMPR2, GMPS, GNAI2, GNAI3, GNAS, GNPDA1, GNPNAT1, GNPTG, GNS, GOLIM4, GOLM1, GOT1, GOT2, GPC3, GPC6, GPI, GPX1, GPX3, GRB2, GRM7, GRN, GRPEL1, GSKIP, GSN, GSS, GSTM2, GSTM3, GSTO1, GSTP1, GSTZ1, GUK1, GUSB, GXYLT1, GYG1, H1-1, H1-10, H1-2, H2AC12, H2AC21, H2AC6, H2AX, H2AZ2, H2BC3, H2BC9, H3C15, H4C1, HAGH, HAPLN3, HAT1, HBA1, HBB, HBG1, HCFC1, HDAC2, HDDC2, HDDC3, HDGF, HDGFL2, HDHD2, HEBP2, HEXA, HEXB, HGH1, HIBCH, HIF1AN, HINT2, HK1, HMBS, HMCN1, HMGA1, HMGB1, HMGB2, HMGB3, HMGCS1, HMGN1, HMGN3, HMGN5, HNRNPA1, HNRNPA1L2, HNRNPA2B1, HNRNPA3, HNRNPAB, HNRNPC, HNRNPCL2, HNRNPD, HNRNPF, HNRNPH2, HNRNPK, HNRNPM, HNRNPR, HNRNPU, HP, HPRT1, HS3ST3B1, HS3ST6, HS6ST1, HS6ST2, HSBP1, HSD17B10, HSP90AA1, HSP90AB1, HSP90B1, HSPA13, HSPA1B, HSPA1L, HSPA2, HSPA4, HSPA4L, HSPA5, HSPA8, HSPA9, HSPB1, HSPBP1, HSPD1, HSPE1, HSPG2, HSPH1, HUWE1, HYOU1, HYPK, IAH1, IARS1, IDE, IDH1, IDH2, IDH3A, IDI1, IDS, IFT27, IGF2BP1, IGF2BP3, IGF2R, IGFBP5, IGFBP7, IGLL5, IGSF8, ILF2, ILF3, ILKAP, IMPA1, INA, INPP1, IPO4, IPO5, IPO7, IPO9, IQGAP1, IRGQ, IST1, ISY1, ISYNA1, ITGAV, ITGB1, ITIH1, ITIH2, ITIH3, ITM2B, ITPA, JAM3, JMJD6, JMJD8, JPT1, JPT2, KARS1, KCTD12, KHSRP, KIAA0319L, KIF5A, KIF5B, KIFBP, KNG1, KPNA2, KPNB1, KTN1, KYAT1, KYAT3, L3HYPDH, LACTB2, LAMA1, LAMA3, LAMA4, LAMA5, LAMB1, LAMB2, LAMC1, LAMP1, LAMP2, LAMTOR3, LANCL1, LANCL2, LARGE1, LARS1, LASP1, LCAT, LCMT1, LCP1, LDHA, LDHB, LGALS1, LGALS3BP, LGALSL, LGMN, LIPA, LIPG, LLGL1, LMAN1, LMAN2, LMCD1, LMNA, LMNB1, LMNB2, LOXL2, LRG1, LRP1, LRP11, LRP2, LRRC47, LRRC59, LSM1, LSM12, LSM2, LSM3, LSM8, LSR, LTA4H, LTBP1, LTBP3, LTF, LUC7L, LUC7L2, LUM, LYPLA1, LYPLA2, LYZ, LZIC, LZTFL1, M6PR, MACROH2A1, MAD2L1, MAEA, MAGED2, MAGOH, MAN1A1, MAN1C1, MAN2A1, MAN2A2, MAN2B1, MAN2B2, MANBA, MANEA, MANEAL, MANF, MAP1B, MAP2K1, MAP2K2, MAP2K3, MAP4, MAPDA, MAPK1, MAPK14, MAPRE2, MARCKS, MARCKSL1, MAST4, MAT2A, MAT2B, MATN2, MATR3, MBTPS1, MCFD2, MCM2, MCM3, MCM4, MCM5, MCM6, MCM7, MCTS1, MDC1, MDH2, ME1, ME2, MED18, MEGF8, MET, METAP2, METRN, METRNL, MFGE8, MGAT1, MGAT4B, MGAT5, MICA, MIEN1, MIF, MIF4GD, MINDY3, MINPP1, MIX23, MKI67, MLEC, MMP11, MMP2, MMS19, MOB1B, MOB4, MOCS2, MORF4L2, MOXD1, MPI, MPST, MRGBP, MRI1, MRPL12, MSH2, MSH6, MSN, MST1, MTAP, MTHFD1, MTHFS, MTPN, MTREX, MVD, MYBBP1A, MYCBP, MYDGF, MYG1, MYH10, MYH9, MYL12A, MYL6, NAA20, NAA25, NAA50, NAAA, NACA, NAGA, NAGLU, NANP, NANS, NAP1L1, NAPG, NARS1, NASP, NAXE, NCAM1, NCAPD2, NCBP1, NCOA4, NCR3LG1, NDUFV2, NECTIN2, NEDD4, NELFB, NELL2, NENF, NEO1, NEU1, NFU1, NFYC, NHERF1, NHLRC2, NHP2, NID1, NID2, NIF3L1, NIPSNAP2, NIPSNAP3A, NIT2, NLGN2, NME1, NME2, NME3, NME7, NMT1, NOMO3, NONO, NPC2, NPDC1, NPEPPS, NPLOC4, NPM1, NPM3, NPNT, NPTX1, NPTXR, NQO2, NR2C2AP, NRCAM, NRDC, NRN1, NRP1, NRP2, NSF, NSFL1C, NSUN2, NT5C, NT5DC1, NTMT1, NUBP2, NUCB1, NUCB2, NUCKS1, NUCLEOLIN, NUDC, NUDCD2, NUDCD3, NUDT1, NUDT16, NUDT16L1, NUDT2, NUDT21, NUDT3, NUDT4, NUDT9, NUP43, NUTF2, OAF, OAT, OGFR, OLA1, OLFM1, OLFM2, OS9, OSBPL1A, OSTF1, OTULIN, OVCA2, P3H1, P4HB, PA2G4, PAAF1, PABPC1, PAFAH1B1, PAFAH1B2, PAFAH1B3, PAICS, PAIP1, PAM, PAPLN, PARK7, PARP1, PARVA, PATJ, PAWR, PAXX, PCBD1, PCBP1, PCBP2, PCDH7, PCID2, PCMT1, PCNA, PCOLCE, PCOLCE2, PCSK1N, PCSK5, PCSK6, PCSK9, PCYT1A, PCYT1B, PCYT2, PDAP1, PDCD10, PDCD5, PDCD6IP, PDCL, PDE6D, PDGFA, PDGFC, PDGFD, PDGFRL, PDIA3, PDIA4, PDIA6, PDLIM1, PDS5A, PDZD11, PEA15, PEBP1, PEG10, PELO, PFAS, PFDN1, PFDN2, PFDN4, PFDN5, PFDN6, PFKP, PFN1, PFN2, PGAM1, PGD, PGGT1B, PGK1, PGLS, PGLYRP2, PGM1, PGM2, PGM3, PGRMC1, PHKG2, PHPT1, PIN1, PIN4, PIP, PIP4K2C, PITHD1, PKD1, PKM, PLA2G15, PLAT, PLBD2, PLD3, PLIN3, PLOD1, PLOD2, PLOD3, PLP2, PLPBP, PLS1, PLS3, PLXDC2, PLXNB2, PM20D2, PMM1, PMPCB, PMVK, PNMA2, PNP, POFUT1, POLE3, POLR1C, POLR2D, POLR2E, POLR2G, POLR2H, POLR2I, POLR2J2, PON2, PPIA, PPIB, PPIC, PPID, PPIF, PPIH, PPIL1, PPIL3, PPIL4, PPM1A, PPM1G, PPM1L, PPME1, PPP1CA, PPP1CB, PPP1CC, PPP1R7, PPP2CA, PPP2R1A, PPP2R1B, PPP2R2A, PPP2R5D, PPP3R1, PPP4R3A, PPT1, PPT2, PRADC1, PRCP, PRDX1, PRDX2, PRDX3, PRDX4, PRDX5, PRDX6, PREP, PRG4, PRIM1, PRKACA, PRKACB, PRKAG1, PRKAR1A, PRKAR2A, PRKCSH, PRKDC, PRMT1, PRMT5, PRMT6, PROCR, PROS1, PRPH, PRPSAP1, PRPSAP2, PRRC2A, PRSS2, PRSS3, PSAP, PSAT1, PSMA1, PSMA2, PSMA3, PSMA4, PSMA5, PSMA6, PSMA7, PSMA8, PSMB1, PSMB2, PSMB3, PSMB4, PSMB5, PSMB6, PSMB7, PSMC2, PSMC3, PSMC4, PSMC5, PSMC6, PSMD1, PSMD10, PSMD11, PSMD12, PSMD13, PSMD2, PSMD3, PSMD4, PSMD6, PSMD7, PSMD8, PSMD9, PSME1, PSME2, PSME3, PSMG3, PSMG4, PSPH, PTBP1, PTER, PTGFRN, PTGR1, PTK7, PTMA, PTMS, PTPA, PTPN11, PTPRD, PTPRF, PTPRG, PTPRK, PTPRS, PTPRU, PTRHD1, PUF60, PURA, PURB, PUS1, PVR, PXDN, PYGB, PYGL, PYM1, QDPR, QNG1, QPCT, QSOX1, QSOX2, QTRT1, RAB10, RAB11B, RAB14, RAB18, RAB1A, RAB23, RAB2A, RAB2B, RAB35, RAB4B, RAB5C, RAB6A, RAB7A, RABEP1, RABIF, RAC1, RAD23A, RAD23B, RAD50, RALY, RAN, RANBP1, RANBP3, RANGAP1, RANGRF, RAP1A, RAP2B, RARS1, RBBP4, RBBP7, RBM12, RBM8A, RBMX, RCC1, RCC2, RCCD1, RCN1, RCN2, RDX, RELT, REXO2, RHOA, RHOC, RIDA, RIMOC1, RNASET2, RNF181, RNF40, RNH1, RNPEP, RP2, RPA1, RPA3, RPIA, RPL10, RPL10A, RPL11, RPL12, RPL13, RPL14, RPL15, RPL18, RPL19, RPL21, RPL22, RPL23, RPL23A, RPL24, RPL26L1, RPL27, RPL27A, RPL28, RPL29, RPL3, RPL30, RPL31, RPL34, RPL35A, RPL38, RPL4, RPL7, RPL7A, RPL8, RPL9, RPLP0, RPLP1, RPLP2, RPN2, RPP25L, RPP30, RPS10, RPS11, RPS12, RPS13, RPS14, RPS15, RPS15A, RPS16, RPS17, RPS18, RPS19, RPS2, RPS20, RPS21, RPS23, RPS24, RPS25, RPS26, RPS27, RPS28, RPS3, RPS3A, RPS4X, RPS4Y1, RPS4Y2, RPS6, RPS7, RPS8, RPS9, RPSA, RRAGC, RRAS2, RRM1, RRM2, RRM2B, RSU1, RTCA, RTN4, RTN4R, RTRAF, RUVBL2, S100A11, SAE1, SAFB, SBDS, SBSN, SCAF4, SCG3, SCLY, SCOC, SCP2, SCPEP1, SCRN1, SCRN3, SDC1, SDC4, SDF4, SDHA, SDSL, SEC13, SEC22B, SEC23IP, SELENOF, SELENOP, SEMA3A, SEMA3C, SEMA3D, SEMA3E, SEMA6A, SEPHS1, SERBP1, SERPINB1, SERPINB6, SERPINB8, SERPINB9, SERPINC1, SERPINE1, SERPINE2, SERPINF1, SERPING1, SERPINH1, SERPINI1, SET, SETD7, SEZ6L2, SF3A1, SF3A2, SF3B1, SF3B2, SF3B3, SF3B4, SF3B6, SFN, SFPQ, SGSH, SGTA, SGTB, SH3BGRL, SH3BGRL2, SH3BGRL3, SHMT1, SHPK, SIAE, SIL1, SKIC2, SKP1, SLC1A5, SLC38A10, SLC3A2, SLIT2, SMC2, SMC4, SMNDC1, SMOC1, SMPD1, SMPDL3A, SMS, SND1, SNRNP200, SNRNP70, SNRPA1, SNRPB, SNRPB2, SNRPD1, SNRPD2, SNRPD3, SNRPE, SNRPF, SNW1, SNX1, SNX12, SNX3, SNX5, SNX6, SOD1, SOD2, SORD, SORT1, SPAG7, SPAG9, SPARC, SPATA31H1, SPC25, SPEN, SPINT1, SPR, SPRYD4, SPTAN1, SPTBN1, SRI, SRP14, SRP19, SRP68, SRP9, SRPX, SRSF1, SRSF11, SRSF12, SRSF2, SRSF3, SRSF5, SRSF6, SRSF7, SRSF8, SRSF9, SRY, SSB, SSBP1, SSRP1, ST13, ST3GAL2, ST3GAL4, STAT1, STAT3, STAU1, STC2, STIP1, STMN1, STMN2, STMN4, STRAP, STUB1, STX7, SUB1, SUGT1, SUMF1, SUMO3, SUPT16H, SVEP1, SYNCRIP, SYNGR2, TAGLN2, TAGLN3, TALDO1, TARDBP, TARS1, TARS3, TAX1BP3, TBCA, TBR1, TCEA1, TCOF1, TCP1, TES, TF, TFG, TFPI, TFRC, TGFB1, TGFB2, TGFBR3, THBS1, THBS2, THOC3, THOC6, THOP1, THUMPD1, TIGAR, TIMM13, TIMM8A, TIMP1, TIMP2, TKT, TLN1, TLN2, TMA7, TMED3, TMED4, TMEM132A, TMOD1, TMOD3, TMPO, TNC, TNFRSF21, TNPO1, TNPO3, TOR1B, TOR3A, TPD52, TPD52L2, TPI1, TPM2, TPM3, TPM4, TPP1, TPR, TPST1, TPT1, TRA2B, TRAP1, TRAPPC2L, TRAPPC3, TRAPPC4, TRIM28, TRIP13, TRIR, TRMT11, TRMT112, TRNT1, TSG101, TSKU, TSLIG1, TSN, TSNAX, TSPAN3, TSPAN6, TSPYL2, TTC1, TTC13, TTC38, TTC4, TTLL12, TTN, TUBA1B, TUBA1C, TUBA4A, TUBAL3, TUBB, TUBB1, TUBB2B, TUBB4B, TUBG1, TUFM, TWF1, TWF2, TWSG1, TXLNA, TXN, TXN2, TXNDC12, TXNDC16, TXNDC17, TXNDC5, TXNRD1, U2AF2, UBA1, UBA2, UBA3, UBA52, UBAC2, UBE2C, UBE2D2, UBE2H, UBE2I, UBE2K, UBE2L3, UBE2M, UBE2N, UBE2NL, UBE2O, UBE2Q2, UBE2S, UBE2T, UBE2V1, UBE2V2, UBE4B, UBFD1, UBL4A, UBLCP1, UBQLN1, UBQLN2, UBQLN4, UBR4, UBXN1, UBXN7, UCHL1, UCHL3, UCHL5, UFC1, UFD1, UGGT1, ULBP2, ULBP3, UNC45A, UNC5C, UROD, USP14, USP5, USP7, USP9X, UXS1, VAMP2, VAPA, VAPB, VARS1, VASN, VASP, VAT1, VAV2, VBP1, VCAN, VCL, VCP, VEGFA, VIM, VPS26A, VPS26B, VPS28, VPS29, VPS35, VPS36, VTA1, VTN, WARS1, WASHC2C, WDFY1, WDR1, WDR12, WDR18, WDR4, WDR41, WDR5, WDR77, WDSUB1, WIF1, XPNPEP1, XPO1, XPO5, XPO7, XPOT, XRCC4, XRCC5, XRCC6, XXYLT1, XYLT2, YARS1, YBX1, YBX3, YKT6, YWHAB, YWHAE, YWHAG, YWHAH, YWHAQ, YWHAZ, ZFAND6, ZNF207, ZNF512, ZNF638, ZNF706, ZNG1A, ZYX
Column: 41467_2022_33025_MOESM6_ESM.xlsx-Sheet1-Gene_Symbol_3
Caption: using Prism (GraphPad). Statistical analysis was performed with the two-tailed unpaired t-test (Figs. 2j–k; **3**)  Supplementary Data 3

Paper: PMC9468337 (part 3 of 5)
